Source: Rummagene, which extracts columns of genes from supplementary tables. Genes are given as human symbols even where the study used another organism, and not in the table's order.

Genes (7): PRSS16 PPP1R3C SIPA1 KIAA1143 RAPGEF4 RSPH10B PLA2G1B
Column: 41380_2020_808_MOESM1_ESM.docx-5-Locus
Caption: by participants at the baseline assessment and has been described in greater detail previously ([2**1**)  Supplementary materials

Genes (143): ZNF511 TUBGCP3 ALKBH3 SIPA1 ECHDC1 ABCC1 JAKMIP3 RSPH10B DIRAS1 VDR DOK3 CDC16 ZC3H3 LRRK1 MAD2L2 STX5 PEG10 BLCAP ODAM RAPGEF4 AHRR SH3PXD2B SMAD7 CHRNE CAP1 GPRC5A KIAA1143 FAR2 ZZEF1 WDR59 MUC7 LSM11 STPG2 ZNF697 FHOD1 LRIT1 WNT6 MPPED1 HCFC1R1 MEX3B ZNF30 C17orf107 TPGS1 NSD2 PRKAR1B KRCC1 CYB5D2 GNG12 ZC3HC1 TERF2IP ADRB3 KARS1 LUZP1 UNC5D MAGEL2 NDUFS6 USP45 MACROD2 SOX2 CRYAA TMEM41B GLIPR1L2 CHCHD7 COL7A1 PLA2G1B PDE4C ARHGAP25 LAMA2 SLC38A10 INHBB FTMT TUBGCP2 CHLSN THOC6 IFI44L CEP72 NBEAL2 SFRP1 SLC9A5 SKIC2 CYP2W1 PDE10A MRPL36 OPCML ANGPTL6 KPNA4 GPM6A C1orf159 SECTM1 TNK1 ZC3H11A ARHGAP10 SGCE SLC12A6 DMBT1 CFAP221 CRLF1 TSPAN32 CARS2 GPC2 FGF5 PSD3 CREB3L1 GNAS SRSF8 KIF15 GRM5 C11orf21 RRN3 FASTKD1 MTSS2 ARIH2 IFT140 PFKL RSPH10B2 SCAMP4 ARRDC2 PPP1R27 GEMIN8 AP1G1 NELFE TNFAIP2 ACHE PARP8 GFI1 SCNN1G CCDC88C STARD9 DRC5 CHPF2 PPP1R3C SCN8A HES7 DISC1 FBLN2 FOXA2 INPP5A PHF23 ZNF875 TBCD CACNA2D2 VMP1 VHL
Column: 41380_2020_808_MOESM2_ESM.xlsx-Genes_annotated_to_MRS_CpGs-Gene_name_UCSC_genome_browser
Caption: Supplementary file 1A

Genes (101): ADRB3 EML2 PSMD5 SPRY1 SPTBN4 SGCE DYRK1B RGMA C1orf87 OTX2 PTPRN2 SLC38A10 KLC1 WDR59 TRIM21 PAX7 FASTKD1 PLD6 CAMTA1 TMEM143 CLASRP TMEM161B HDAC4 PCDHB7 IFT88 CT83 INPP5A LUZP1 CALN1 PRRC1 SOX2 LMTK2 CHLSN PRKAR1B DMD PITPNM3 ZP2 ZNF30 PEG10 ARMC5 LMX1A RIC8B ST14 CDK6 GAD1 DGKK ARHGAP10 NINL SLC4A3 NFKBIE FMO2 CHPF2 JPH3 HELZ2 SYNGR4 EIF1 CACFD1 MRPL43 COL7A1 FAM120AOS NYAP2 NRP2 REXO1 PLA2G1B RAPGEF4 NT5C UHMK1 DGKG ZNF429 C11orf21 LRRK1 ELMOD1 NRTN ANK3 IL17C CTDP1 SFRP1 CEP72 TSPAN32 ZNF697 NAPRT SEMA5A TINCR SLC45A1 ANXA7 EYA4 LAMA2 NUDT12 GAK FAM120A NALCN SRRT PSD3 TMEM41B PACS2 SCAMP4 XRCC3 CEND1 TUBGCP3 DCLK1 FBRSL1
Column: 41380_2020_808_MOESM3_ESM.xlsx-Genes_annotated_to_MRS-ns_CpGs-Gene_name_UCSC_genome_browser
Caption: Supplementary file 1B

Paper: PMC8589651
